Gene lists read by software from the paper's tables and supplementary files (Rummagene). Names were converted to human gene symbols, whatever the organism studied; row order is not kept.

Genes (25): CCL2, CCR7, CCR8, CD19, CD68, CD79A, CD86, CD8A, CD8B, CEACAM8, CSF1R, CTLA4, FOXP3, GZMB, IFNG, IL10, IL13, IL17A, LAG3, OCA2, STAT3, STAT4, STAT6, TGFB1, TNF
Column: jhc-11-1031.nxml-Table_1-Gene_Markers

Paper: PMC11164088
